Paper: PMC10998412
Gene lists read by software from the paper's tables and supplementary files (Rummagene). Names were converted to human gene symbols, whatever the organism studied; row order is not kept.

Column: 13052_2024_Article_1630.nxml-Table_1-Gene
Genes (9): B9D1 COL4A1 COL5A1 DNAH5 FLT4 FN1 HYDIN IQGAP1 LAMC3
